Source: Rummagene, which extracts columns of genes from supplementary tables. Genes are given as human symbols even where the study used another organism, and not in the table's order.

Genes (38): PSMC3, LGMN, RRAGD, CTSK, CD70, MR1, GAA, CTSS, NPC2, NEU1, NAAA, CD80, RAB27A, PDCD1, CD1B, CTSH, GNS, FASLG, RAB9A, HPSE, PSMG3, RAB32, CD1D, PSMD9, PSMD1, HFE, LAMP2, TMEM97, FCGRT, SCARB2, CYB561A3, ADA, UNC13D, ACP5, CTSW, CD86, FAS, LDLR
Column: cti20171x1.docx-0-Gene
Caption: Click here for additional data file

Paper: PMC5311918
